Paper: PMC11846275
Gene lists read by software from the paper's tables and supplementary files (Rummagene). Names were converted to human gene symbols, whatever the organism studied; row order is not kept.

Column: 13287_2025_4207_MOESM1_ESM.docx-0-Gene_name
Genes (14): CXCL12 EGF FGF2 HIF1A IGF1 KISS1 MMP9 PDGFB PF4 SERPINF1 SPRY2 TIMP1 VCAM1 VEGFA
